Paper: PMC8821627
Gene lists read by software from the paper's tables and supplementary files (Rummagene). Names were converted to human gene symbols, whatever the organism studied; row order is not kept.

Column: 41540_2022_214_MOESM3_ESM.xlsx-Sheet1-CTCFL_predicted_BSs
Caption: motif of CTCFL (Jaspar and Factorbook) and the HMMer tools for motif search (Fig. **2**)  Supplementary Data 2
Genes (48): IER3, VTCN1, SECTM1, NFASC, CALB2, CTCFL, TNS4, VEGFA, CYP24A1, CHFR, CCDC3, CLCNKA, GCNT3, MYO7A, RIC3, FREM1, COL26A1, TRPV6, SOX9, INHBE, SLC7A8, MAP1B, PCDH7, GGT6, KRT4, CILP, ADAMTS15, LAMC3, GDF15, BOC, STEAP4, CDH23, MMP7, TGFBI, EDN2, WSCD2, FHOD3, RBM20, SYT13, RCAN2, CTSL, IL12A, CXCL8, ANXA8, MAP7D2, KIF3C, GASK1B, ATP2C2

Column: 41540_2022_214_MOESM2_ESM.xlsx-Sheet1-Differentially_expressed_genes_in_CTCFL-OE_and_CTCFL-KD; 41540_2022_214_MOESM2_ESM.xlsx-Sheet1-Unnamed_1
Caption: Initial quality assessment and trimming of low-quality reads was performed with FastQC v0.**1**  Supplementary Data 1
Genes (204): TMEM38A, SGIP1, WNT9A, KCNS1, SLCO3A1, MAP2, OGDHL, ACTG1, TNFSF10, GGT6, AIFM3, NCAM1, CHFR, MALT1, TP63, SMIM43, SEC14L2, SALL4, LAMC3, TMCC3, GSTM4, TMOD1, VEGFA, INSR, ICAM5, YBX2, CDKN2B, SLC6A9, CILP, CTSL, CCNA1, CCDC146, CYP24A1, TRPV6, EGR3, SEMA6D, KCNIP3, SLC8A1, RORC, NPAS2, ELOVL3, C5AR1, ASPH, TMEM59L, NFASC, TGM2, SLC26A7, FZD4, GASK1B, ENPP2, ACTBL2, SOX9, SLFN13, RYR1, SLC6A12, CSPG4, ANKRD29, ADAMTS8, ARRDC4, MAPT, ADAMTS14, CAST, FRMD6, PLEKHG4, FN1, SORCS2, SERPINB8, ADM2, MMP1, KLK5, DUSP4, WSCD2, STC1, VTCN1, SYT13, FREM1, PLAC9, MYT1, TMEM37, CAPRIN2, RCAN2, IL7R, TUBB3, CALB2, MMP10, DOK5, MUC15, KIF1A, SLC7A8, HSPB7, GLDC, MAP1B, IFIT1, TMPRSS3, RBFOX3, ABCC6, EML5, CEND1, RP1, KRT4, LRCH2, SAXO4, ERFE, SLC7A2, IGSF10, GSTM2, H4C5, TUBA4A, VIM, FGFR1, RIC3, ADAMTS15, LYPD1, TGFBR3, ITGB3, CAMK4, CCDC80, IRAK2, CDH23, IGF1, CXCL8, SCUBE1, COL17A1, INHBE, LAMA1, BDNF, EDN2, DUSP2, FHOD3, PMEPA1, SMOC2, GPNMB, DHRS9, DHRS3, RBM20, GLT8D2, GDF15, PCDH7, CLCNKA, GCNT3, MAP7D2, DPYSL3, SLITRK5, CES3, SLC38A4, DNM3, ETV4, PROM2, AMACR, NCF2, SEMA5B, IER3, CTCFL, ADAMTS9, POPDC1, KRT6B, TNS4, BOC, PGM2L1, NTF3, ANXA8, LDHA, IL12A, EPHA7, GNG2, GPR141, TXNIP, ADAM11, ATP2C2, PLEKHS1, KRT6A, CA12, KRT6C, KCNJ5, CDK14, DOC2A, IGSF22, CCDC150, MYEOV, STEAP4, AGAP6, TSHR, NABP1, MMP7, FAM156B, RFLNB, COL26A1, LGI2, ADRB2, TGFBI, MYOZ1, SECTM1, CLGN, ITGB6, KIF3C, VWDE, EFR3B, CCDC3, SGSH, PACSIN1, KRT23, MYO7A, INPP4B, BMPER
